Paper: PMC5896562 (part 61 of 67)
Gene lists read by software from the paper's tables and supplementary files (Rummagene). Names were converted to human gene symbols, whatever the organism studied; row order is not kept.

Column: NIHMS882515-supplement-Supp_Table_4.xlsx-GSEA_Genesets_Analyzed-Unnamed_286
Caption: to annotate differentially enriched biological pathways (Fig. 2b, c, Extended Data Fig. 4, and **Supplementary Table 4a–f**)
Genes (188): ABCE1, ABHD10, ABHD12, ABHD2, ACSF3, AEBP1, AGFG1, AHNAK2, ANKRD46, ASPH, ATP6V0A2, ATP9A, AURKB, BCL6, BCOR, C1QL1, C3orf52, CAB39L, CALR, CAPZA2, CASKIN2, CCNT2, CCNYL1, CCT8, CD58, CDCA7L, CDK5R1, CHCHD10, CILK1, CKMT2, CKS1B, CMBL, CNN3, COL2A1, COX5B, CREBL2, CTR9, CXADR, CYBB, DAPK3, DMAC1, DNAJA1, DNAJB9, DYNLT2B, DZIP1, EIF4E, ELOVL2, EOLA1, EPHB3, EPM2AIP1, ERBB3, ERN1, ETV6, EZR, FAAP24, FAM114A1, FAM181B, FAM234B, FANCF, FBN1, FGF2, FGFR2, FKRP, FOXD1, GATAD2A, GPATCH11, GPR17, GPSM2, GPX1, H2AC6, H2AZ1, HAND2, HERPUD1, HEXB, HIPK3, IDH2, IFNGR2, IFT46, IL4R, ILF3, KBTBD8, KIF23, KLF3, KLF9, LAMB1, LARS1, LETMD1, LMNB1, LRP8, LRRN1, MAGED1, MAGEH1, MAP4K3, MBP, MCEE, MGST3, MICALL1, MIIP, MIS12, MMP2, MMUT, MORC3, MORF4L2, MPST, MRPS11, NARF, NDRG2, NDUFA7, NMI, NOP14, NOTCH1, NOTCH2, NR2C1, NR3C1, NUP62, OLIG2, OXCT1, PABPC4, PAFAH2, PAQR8, PCNX3, PDHX, PGGT1B, PGM3, PGRMC1, PIP5K1A, PLA2G6, PLPP3, POLM, PPP1R12A, PPP3CB, PRKCE, PRKCSH, PRPSAP1, PTCD3, PTPN21, PTS, PUM3, PUS1, PYCR1, RAD51AP1, RHOA, RIPK2, ROCK2, RP2, RPA2, RPUSD4, RSL1D1, SAMD4A, SELENOW, SERPINB8, SH3GL1, SLC12A7, SLC25A4, SLC26A2, SLC39A6, SOS1, SP100, SSH2, SSR1, SSU72, ST7L, STAT2, STAT6, STBD1, STK17B, SUB1, SUDS3, SYNCRIP, TAP2, TBC1D4, TGS1, THOC2, THYN1, TOR2A, TP53BP2, TP53I11, TRIL, TSPAN31, UBE2H, UQCRC1, VPS4A, VWA8, WIPI1, YWHAG, ZC3H7A, ZIC1, ZNF548

Column: NIHMS882515-supplement-Supp_Table_4.xlsx-GSEA_Genesets_Analyzed-Unnamed_287
Caption: to annotate differentially enriched biological pathways (Fig. 2b, c, Extended Data Fig. 4, and **Supplementary Table 4a–f**)
Genes (191): ACKR3, ACOX1, ACVR1, ACYP1, AIMP2, AMMECR1, AP3S2, ARAP1, ARFGAP2, ARHGDIA, ARL15, ARPC4, ATP5F1A, ATP6AP1, ATPAF2, AURKA, AZIN1, BACH1, BIK, BORA, BTG1, C5orf15, C9orf40, CAAP1, CAPG, CASD1, CAST, CBX1, CD70, CDC45, CDCA3, CDH13, CDK2AP2, CELF1, CENPM, CEP170, CEP20, CKS2, CLDND1, CREBBP, CSRP2, CYP51A1, DAPK3, DCBLD2, DIS3, DOK4, DPY19L4, DUS2, DUSP6, E2F1, ECM1, EIF5A, ERO1A, FAM32A, FAR1, FBP1, FGF7, FIGNL1, FOXF1, GAS7, GCA, GINS1, GKAP1, GNB1, GNG11, GNRH1, GPNMB, GPR137, GRHPR, GRIK2, HBEGF, HSD17B11, HSD17B4, HSD17B8, HSP90AB1, HSPA1A, HYAL2, IDH3A, IL10RB, IL6ST, ILRUN, IMMT, ITPR1, KLHL26, LDLR, LGALS8, LSM4, LUC7L3, MAP3K12, MAP4K2, MAP4K4, MCM5, MINK1, MMP14, MRE11, MRPL33, MRPS18A, MTCL1, MUTYH, MYL6B, MYO10, NACA, NDUFA2, NEO1, NF1, NR2F1, NRCAM, NSUN6, NUFIP2, OSBPL9, PABPC4, PALLD, PCDHB15, PCK2, PDLIM5, PDPK1, PEX13, PEX14, PGM5, PIK3R1, PIM2, PLCE1, POGZ, POLR3C, PPAT, PPP1CC, PRDX3, PRKD3, PSMB9, PSMD1, PTGR3, PTPN1, PTPN14, PTTG1, PUM2, PXK, RAB40C, RAB5IF, RBMX, RNF4, ROCK1, RPAP3, RPRD1A, RYBP, SART1, SCG5, SCIN, SEC14L1, SEC22A, SERTAD1, SGMS1, SLBP, SLC1A1, SLC35A2, SLC39A6, SLC6A8, SLC6A9, SOD2, SPTBN1, SPTBN2, SSB, SSR2, STK17B, SYCE2, SYTL2, SZRD1, TANK, TCERG1, TCF25, TCIRG1, TIMM13, TMT1A, TOP1, TOP2B, TP53BP2, TRAF5, TRIB1, TTK, TUBA1A, TUBA4A, UCP2, UQCC1, WASF1, WBP2, WLS, YWHAH, ZBTB35, ZFP91, ZFR, ZNF133, ZNF625

Column: NIHMS882515-supplement-Supp_Table_4.xlsx-GSEA_Genesets_Analyzed-Unnamed_288
Caption: to annotate differentially enriched biological pathways (Fig. 2b, c, Extended Data Fig. 4, and **Supplementary Table 4a–f**)
Genes (185): ABCA3, ACADVL, ACVR1, ADAMTS9, ADGRL3, ADIPOR1, AFAP1L2, AGPAT3, AHCTF1, AIG1, AK3, AKIRIN1, APH1A, AR, ATP5MC3, ATP6V1A, BAG3, BCAP31, BCL6, BRD3OS, BTG1, CA5B, CBX3, CCNO, CD109, CD276, CD302, CDC42EP2, CDH2, CDK2, CDKN1A, CENPA, CFL1, CITED2, CLNS1A, CNDP2, COA8, COLGALT1, COLGALT2, COX10, CREB3L4, CRELD2, CTPS2, CTSD, DCAF6, DDX1, DENND1A, DEPDC1, DIAPH3, DUSP6, DYNLT3, E2F5, ECT2, EDA, EEA1, ELK3, ELOVL2, ERCC3, ERN1, ERP44, ESS2, FAF2, FAM120A, FBXO38, FECH, FGFBP3, FGFR2, FNDC3B, FOXD2, FZD1, GDNF, GLRB, GOLGA2, GSDMD, H2AC20, HADH, HIPK3, ID2, IL6ST, ING2, ISYNA1, JUN, KRT18, LAMA4, LAMP2, LDLR, LIG3, LIPA, LY6E, LYST, MAML1, MANF, MAP3K11, MAP4K1, MAP4K5, MAPK12, MBNL2, MCM7, MED10, MGAT4A, MRPL28, MRPL34, MRPS17, MZT2B, NAP1L1, NCAM1, NDEL1, NKRF, NOL8, NOTCH4, NPC1, NUP37, OTUD5, PDGFC, PDGFRL, PDK4, PHF21A, PI4K2A, PIGA, PLD1, PLEKHB2, PNP, PNRC2, POLA1, PSD3, PSMF1, PTPRF, PYCARD, RAB24, RAB6C, RABGAP1L, RAD17, RAD51C, RBM25, RDM1, REL, RERE, RICTOR, RIOK2, RNF114, RNF144B, RPA1, RPS9, RTP4, S100A11, SCIN, SCRG1, SCRN1, SECISBP2L, SLC12A2, SLC17A5, SLC25A14, SLC35D2, SLC9A1, SMAD4, SNRNP200, SOX12, SPON2, SRC, SSR3, STAT3, STK11, STK17A, SYTL2, TAF2, TCFL5, TEPSIN, TGFA, TNFRSF10B, TOP2A, TPM4, TRA2A, TRIM36, TRIP12, TRPC1, TYMS, UBAP1, UBL5, VCPKMT, VRK3, WIPF2, ZBTB35, ZDHHC24, ZMIZ1, ZNF439

Column: NIHMS882515-supplement-Supp_Table_4.xlsx-GSEA_Genesets_Analyzed-Unnamed_289
Caption: to annotate differentially enriched biological pathways (Fig. 2b, c, Extended Data Fig. 4, and **Supplementary Table 4a–f**)
Genes (189): ACADM, ACTL6A, ADCY7, ADRB2, AHNAK2, AIRIM, ANAPC11, ARFIP1, ARPC5L, ATE1, ATG12, ATP11B, BARD1, BICD2, BID, BIRC5, BPNT1, BRCA2, CA8, CALR, CAP1, CCNO, CD70, CDK16, CDKL1, CENPF, CENPO, CFL1, CKS1B, CMAS, COL18A1, CRNKL1, CTPS2, CTSB, CWF19L2, CXXC5, DAGLB, DCTN4, DDIT4, DERL2, DIABLO, DNAJA1, DNM1, DPF3, DPM1, DUSP6, EIF2S1, EIF4EBP1, ELOVL7, ENAH, ERCC2, ERO1A, EWSR1, FAM117A, FAM120B, FAM168B, FECH, FHIP1A, FLT3LG, FNBP1, FRMD4B, FUT9, GAL, GLRX, GLRX2, GNPAT, GRINA, GRSF1, GSN, H2AZ1, HDLBP, HIPK3, HK1, HSPA1A, IFI44, IFT25, IFT57, INPP1, IQGAP3, IRF1, ISG20, ITGA6, ITPR1, JADE3, JAZF1, KBTBD2, KCNA2, KIF23, KLHL42, LAMC1, LBR, LGALS1, LIMA1, LPGAT1, LRRC42, LTBP1, MAGEA3, MAN2B2, MAPK11, MBNL1, MDC1, MDFIC, MFGE8, MIOS, MLLT6, MSX1, MVK, NANS, NARS1, NASP, NCAPG, NCAPG2, NDC1, NFKBIA, NQO1, NR2F1, NRDE2, ODC1, ORC1, PBX1, PHF10, PIGQ, PKMYT1, PLP2, POLB, PSMG1, R3HDM1, RAB11FIP2, RAF1, RARA, RBFOX2, RBM17, RBM39, RECQL4, REEP3, RETREG3, RPAIN, SAC3D1, SEC22B, SELL, SETD2, SETX, SF3A1, SF3A2, SHKBP1, SLC12A4, SLC25A38, SLC2A4RG, SLCO4A1, SMAD4, SOD2, SPAG9, SQSTM1, SRRM1, SSR4, STRADB, STYX, SUPT16H, SYNGR2, TADA2B, TCF3, TIMP2, TMEM109, TMEM208, TMEM8B, TOP2A, TPP1, TREX1, TRIM21, TRIM8, TRIP13, TSPAN31, TUBA1A, TUBB6, TWSG1, TYMS, UGGT1, USP14, VCAN, WDCP, WIZ, XRCC6, XYLB, YIPF6, YPEL3, ZEB1, ZFP36L1, ZNF300, ZNF688

Column: NIHMS882515-supplement-Supp_Table_4.xlsx-GSEA_Genesets_Analyzed-Unnamed_290
Caption: to annotate differentially enriched biological pathways (Fig. 2b, c, Extended Data Fig. 4, and **Supplementary Table 4a–f**)
Genes (178): ABHD14A, ACTG2, AHR, ANAPC5, ANKRD36, APEX2, ARID1A, ASTN2, BCAS4, BIRC3, BRCA1, CARS2, CAV2, CCP110, CDCA8, CDK2AP1, CENPE, CENPU, CEP41, CHEK2, CHI3L2, CRABP2, CSNK2A2, CTH, DCP2, DDX21, DEDD2, DERL1, DGKG, DHRS1, DNALI1, DNM1L, DUSP1, DUSP5, ECE1, EEF1E1, EIF4G1, ELOA, ESRRA, ETFB, FERRY3, FGFR3, FNTA, FRZB, FXR1, FZD1, G6PD, GAS1, GCLC, GMNN, GOLT1B, GOT1, GPR75, GSTP1, HACD1, HNMT, HNRNPDL, HNRNPU, HOOK2, HSP90AA1, IGF2BP3, IGFBP7, IL17RA, JUP, KCTD20, KCTD6, KIF5B, KLHL13, KLHL7, LAMP2, LARS1, LGR5, LRP8, LSM3, MAML2, MAN2B2, MAP3K5, MB21D2, MCL1, MCM3, MDFI, METTL5, MOCOS, MR1, MRPL35, MSH3, MSMO1, N4BP2L1, NAGA, NAV3, NDUFA2, NOL4L, NPTN, NR1H2, NTS, NUCLEOLIN, OR51I1, PACSIN2, PAOX, PBX3, PHF21A, PI4K2A, PKN2, PLEKHA4, PLIN2, PLPPR1, PNN, POLG2, POLR3G, PRDX4, PRKCZ, PRXL2C, PSMB8, PSMD12, PTP4A1, PTTG1, PYCR1, RAB34, RAB38, RALGAPA2, RPL36, RUBCN, SCG5, SCIN, SCMH1, SEL1L3, SF1, SGTB, SHROOM1, SLC16A1, SLC25A46, SLC35A3, SLC7A5, SMAD3, SNRPB, SNU13, SRSF3, STAT2, STC2, STIM1, STMN1, TADA2B, TAGLN2, TBC1D8B, TCF19, TCIRG1, TEAD1, TEAD2, TFAM, TGFB2, THUMPD3, TJP2, TLR6, TMEM63A, TMEM87B, TMEM8B, TMEM97, TNS1, TOM1L1, TOMM34, TOP2A, TPD52, TSPAN13, TTC39A, UBE2L6, UBE2R2, UHMK1, USP2, VAMP5, WIPI1, ZBTB7B, ZC3H3, ZFP36, ZNF239, ZNF585B, ZNF638, ZNF704, ZNHIT1

Column: NIHMS882515-supplement-Supp_Table_4.xlsx-GSEA_Genesets_Analyzed-Unnamed_291
Caption: to annotate differentially enriched biological pathways (Fig. 2b, c, Extended Data Fig. 4, and **Supplementary Table 4a–f**)
Genes (185): AASS, AK3, APEX1, APLN, APMAP, ARC, ARID1A, ARL10, ARPC1A, ATF3, ATP1B3, ATP2B1, ATP6V1E1, ATXN7L3B, BBX, BIK, BIRC3, BMAL2, BMP2, C6orf120, CA9, CAD, CBR3, CCNB2, CCS, CD200, CD68, CDKN2A, CDS1, CEP135, CFL1, CIAO1, CPSF6, CREBBP, CREM, CTSD, DEDD2, DGAT2, DGUOK, DHX9, DLG1, DLL3, DOT1L, DRAP1, DYNC2LI1, ECH1, EEPD1, EGR1, ENDOD1, EPHB2, EPM2AIP1, EXOG, FADS2, FAM50A, FBN2, FBXW11, FH, FNDC3A, FOXD1, FRK, FST, FUT8, GCLC, GCLM, GLMN, GPR157, GPX3, GRWD1, HACD2, HES6, HINT1, ICA1, IQCE, IRS1, ISG15, JADE1, KDELR3, KPNA4, L3MBTL2, LAMA3, LMTK2, LYSET, MACROH2A1, MAP3K7, MAPK14, MATN2, MBP, MDM4, MED14, MFAP3L, MLLT11, MON2, MPPE1, MSI2, MSN, MSTO1, MT1G, MT2A, MTRF1, MZF1, NAA20, NBPF3, NEDD4L, NEU1, NFE2L3, NRP2, NUCB2, NUDCD3, NUDT22, NUP85, OGDH, OPN3, OXCT1, P3H1, PARP8, PBK, PDCD7, PDE3A, PDGFRL, PDIA4, PLAC1, PLAT, PPP4R3B, PREB, PRKCZ, PRPF40A, PTK2B, PTP4A2, PUM1, PUS7, RAP2B, RBBP4, RBM14, RBPJ, RFFL, RFTN2, RFWD3, RHOF, RIF1, RIPK2, RMND5A, ROCK2, RPL23, RPRD2, RPSA, SDF4, SEC16A, SF3B2, SHROOM2, SHROOM3, SIK1, SLC12A2, SLC2A1, SLMAP, SMAD2, SPART, SPINT1, STK17A, STK35, SULF2, TBCA, TBX2, TEP1, TFIP11, THAP12, THBS3, TIGD7, TIMM13, TLR3, TMEM120B, TMEM222, TNNI3, TOP1, TSPAN15, TXN2, UBQLN1, UBQLN2, UGCG, WLS, WSB2, XRCC5, ZC3H13, ZNF165, ZNF266, ZNF483

Column: NIHMS882515-supplement-Supp_Table_4.xlsx-GSEA_Genesets_Analyzed-Unnamed_292
Caption: to annotate differentially enriched biological pathways (Fig. 2b, c, Extended Data Fig. 4, and **Supplementary Table 4a–f**)
Genes (182): ACBD3, ADAMTS12, ADISSP, AKAP1, ANXA7, ASRGL1, ATXN1, AURKA, B4GALT6, BBS12, BCAT1, BEX4, BLM, BLZF1, BRD2, BTF3, CAMKK2, CBR1, CCNB1, CCNL1, CENPF, CEP57, CEP76, CHEK1, CIT, CLPTM1, CLPX, COG5, COL18A1, COPB1, COPS8, CPT1A, CTSB, CTSC, CTSD, DCK, DENND6A, DNM2, DOCK4, DRG1, DSE, EFNA1, EIF1AX, EIF3B, ELMO3, EMP1, ENAH, ENDOD1, ENG, EP300, EPRS1, FAF1, FSTL1, GALK2, GALNT10, GJA1, GNA12, GNAI2, GNL3, GPR107, GTF3C6, HBEGF, HCLS1, HELZ, HEMK2, HLA-A, HNRNPAB, HOMER1, HSPA4, HTATSF1, ILF2, INSIG2, IPO5, ITM2B, KARS1, KHNYN, KIFAP3, KNL1, KNSTRN, LDOC1, LITAF, LMBRD1, LPIN2, LRP2, LTBR, MAN1C1, MAT1A, MCEE, MED1, MED6, MEST, MRPL55, MRTFA, MVK, MYEF2, NAA38, NAA50, NAP1L2, NDFIP1, NDUFA2, NDUFA6, NECAB3, NEK6, NEK9, NFKB2, NPR3, OGDHL, OSBPL3, OXCT2, PAPOLA, PCSK6, PDK1, PKD1, PKIB, PLD1, PLEK2, POFUT2, POGLUT2, POLD1, PREB, PRKD1, PRPF31, PRSS23, PSMB9, PURA, RALB, RAP2B, RASA2, RBBP4, RIOX2, RND3, RNF11, RNF4, RPL18A, RPP30, S100A13, SAT1, SCP2, SEC22C, SEC61G, SEMA4C, SFI1, SKP1, SLC12A4, SLC25A40, SLC5A6, SLC67A1, SPOP, SREK1, ST6GALNAC2, ST6GALNAC4, STRBP, SUV39H1, SYNJ2, TAB2, TAP1, TAX1BP3, TBCC, TBL3, TCEAL4, THRA, TM7SF2, TMEM45A, TNFRSF25, TNFSF9, TP53BP2, TRAPPC2L, TRIM7, TRIO, UBAP2L, UBP1, UBTD2, VAX2, VRK1, WTAP, ZFP37, ZNF207, ZNF219, ZNF235, ZNF593, ZNF830, ZZZ3

Column: NIHMS882515-supplement-Supp_Table_4.xlsx-GSEA_Genesets_Analyzed-Unnamed_293
Caption: to annotate differentially enriched biological pathways (Fig. 2b, c, Extended Data Fig. 4, and **Supplementary Table 4a–f**)
Genes (183): ABCC4, ACAT1, ADAM15, ADORA2A, ADSS2, AK2, ALDH6A1, AMPD2, ANKS1A, ANXA4, ASB9, ATP6V0E1, BDH2, BECN1, BLOC1S2, BMI1, BRSK2, CASP4, CAV2, CCNA2, CCNB1, CCNG1, CD2AP, CEMIP2, CETN3, CLDN7, CLIC1, CLIC4, CNOT12, CNTNAP3B, COPA, COQ2, COQ5, COX7B, CPNE3, DCBLD2, DDX21, DDX42, DDX46, DENND3, DLD, DLG5, DOCK4, DSN1, DTX4, EEF1D, EFTUD2, EGR2, EHBP1, EIF3C, ELMO3, ENTREP1, EOLA1, EPOR, ERRFI1, EZR, FABP5, FAM174B, FOXO1, FSTL3, FUZ, G6PD, GAD1, GBE1, GNAI1, GSTP1, HAUS4, HDAC2, HFE, HMG20B, HNRNPA1, HNRNPAB, HSP90B1, IARS1, IL27RA, ILF3, ING3, IPO8, IRS2, JAK1, KCNC4, KCNS3, KCTD14, KIAA1671, KLHL5, KNTC1, LARP7, LIF, LIPA, LPIN1, LYN, MALT1, MAML3, MAP1S, MAP4K2, MDM4, MID1, MIEF1, MINPP1, MOAP1, MRPL23, MRPL28, MRPL51, MRPS12, MRPS15, MRTO4, MUTYH, MYC, NDFIP2, NFYC, NPTN, NUAK1, OSBPL3, PAFAH1B1, PCLAF, PDCD6, PDSS1, PHLDA3, PLEKHA1, PLIN2, PPOX, PPP1R15A, PREX1, PRPF40A, PRR13, PTPRK, RAB5B, RANBP9, RBBP5, RBBP7, RDX, REEP5, REEP6, REXO4, RGS16, RGS5, RHOQ, RIPK4, RNASEK, ROCK2, RPL24, RPL29, SANBR, SCMH1, SCPEP1, SIX1, SKIL, SLC35B1, SMAP2, SMARCA4, SMPD2, SOCS3, SPAG4, SPARC, SPRED2, SSBP2, STIP1, SUGP2, TAMALIN, TAP2, TBCD, TCF12, TFPI2, THAP3, TMOD2, TRAK2, TSPAN13, TUBB2B, UBE2D1, UBLCP1, UBP1, UBTF, UGT2B7, UNC119, UQCC4, USP18, VMA12, WASF1, WLS, ZBTB20, ZMYM3, ZNF143, ZNF561

Column: NIHMS882515-supplement-Supp_Table_4.xlsx-GSEA_Genesets_Analyzed-Unnamed_294
Caption: to annotate differentially enriched biological pathways (Fig. 2b, c, Extended Data Fig. 4, and **Supplementary Table 4a–f**)
Genes (180): ABCB6, ABCB8, ACTB, ADCY3, AGGF1, AK1, ALDH9A1, ALKBH7, APPBP2, ARHGAP17, ARPC3, ATP2B1, ATP6AP2, ATP6V0E2, ATP6V1E1, BCL10, BCOR, BRSK1, BRWD3, CA9, CBY1, CDC25A, CEBPG, CENPB, CENPT, CEP162, CEP68, CFL2, CHTF18, CITED2, CKAP5, CNOT6, CRY2, CTNNB1, CYB5R1, DENND3, DHCR7, DLC1, DNAJB4, EIF3D, ELOC, ELOVL2, ENOSF1, EXT1, EXTL1, FAM114A1, FBXO34, FBXW4, FHOD3, FLOT2, FOXC1, FOXO3, FUBP3, FZD5, GCNT1, GDF1, GINS1, GOLGA4, GRK3, GRWD1, GSTP1, GTF3C2, GTSE1, HDAC11, HIF1A, HNRNPC, HSPA9, IDE, IGFBP7, IRAK2, JAM3, JMJD6, JUND, KIF11, KIF1C, KLF4, LAMB2, LGALS8, LY6E, MAN2B1, MAP4K1, MBLAC2, MCM3, MGST2, MLYCD, MRPS18C, MRPS21, MTHFD2, MTMR12, NAA38, NAB2, NCAPH, NCOA7, NDC1, NDST2, NEK2, NFATC3, NLGN4X, NME7, NRCAM, NT5E, NUP58, NUP93, OAT, PANK1, PDGFA, PFKP, PHF21A, PIK3R3, PLK2, PLTP, POLR1E, POLR3C, PPP1R15A, PPP1R18, PPP1R35, PPP2R2A, PRADC1, PRPS2, PTGES3, PTS, PWWP2B, RALGPS1, RBBP4, REV3L, RHOC, RIOK1, RNF4, RRP1, RRP7A, RUSC1, SAMHD1, SCAI, SCAMP1, SCAP, SCFD1, SCHIP1, SCNM1, SEC23A, SELENOP, SEPHS2, SHCBP1, SLC27A4, SLC2A1, SLC38A1, SLC39A9, SLC5A3, SLPI, SMAD3, SMAD4, SPATA13, SSBP2, STARD13, STIP1, STK38L, TAX1BP1, TBCE, TCF12, THAP10, TIMM8B, TMEM50A, TNPO3, TP53, TPMT, TRIP4, TROAP, TRPC4AP, TSPAN15, TSPO, UTP11, VPS28, WASL, WDR4, WDR7, WIPF2, WSB2, XIAP, ZHX1, ZNF101, ZNF789

Column: NIHMS882515-supplement-Supp_Table_4.xlsx-GSEA_Genesets_Analyzed-Unnamed_295
Caption: to annotate differentially enriched biological pathways (Fig. 2b, c, Extended Data Fig. 4, and **Supplementary Table 4a–f**)
Genes (182): AATF, ABCA3, ABCC5, ABHD14B, ADARB1, ADAT1, AGPS, AKTIP, ANKRD28, ARID2, ASNS, ATP1B1, ATP5F1C, ATP6V0E1, ATP6V1G1, ATPAF2, BAX, BMP6, BZW1, C5orf22, C9orf40, CALU, CCDC25, CD2AP, CDK1, CEP290, CHD1, CLPTM1, CNOT2, CRYZL1, CYP1B1, DBP, DLX6, DPY30, DVL1, DYNLT2B, ECE2, EFNB2, EGR1, EGR2, EIF3A, ELOB, EOGT, ERCC5, EXPH5, EXT1, FAF1, FHL1, FOS, FOXO4, GASK1B, GDF10, GNB2, GPC3, GRB2, GSTP1, GTF2H5, HEYL, HINT1, HR, IDI1, IL10RB, ING4, IRAK1, ITGB3, ITPRID2, KALRN, LMAN1, LRRFIP2, LSM4, MAFK, MAML3, MAP2K1, MAX, MCTS1, MR1, MRPL12, MRPL48, MT2A, MYO6, NAA38, NCKAP1, NDUFB7, NDUFS1, NFE2L2, NFIB, NOTCH2, NPRL2, NR6A1, NRIP3, NRTN, NUF2, ODAD4, OGG1, OSTM1, OXR1, P4HTM, PARG, PBX1, PCF11, PCOLCE, PDGFRA, PHF14, PIGA, PLAT, PMM1, POLDIP2, POP7, PPFIBP2, PPID, PRCP, PRPF40A, PSMC6, PTK7, PTTG1, PYCR1, RAB22A, RAB28, RAB38, RASSF5, RBMS2, RGS2, RNASEK, RNF14, RNPS1, RPL17, RRAS, RRM1, RYBP, SAP18, SCD, SCO2, SECISBP2L, SERPINB8, SGO2, SIRT1, SIRT2, SLC25A12, SMAD2, SNAPC4, SOCS2, SPIRE2, SPTAN1, SRGN, SRSF11, SRSF6, SSBP2, SSPN, STAT3, STAT5B, SUN1, SYN3, TARS1, TCF25, TCF3, TCF4, TCP1, TFCP2, TGFBR2, TIMM44, TIPARP, TJP2, TMEM47, TNPO1, TRAF1, TRAF6, TRERF1, TRIB2, TRIM7, TRMT10A, TSPAN4, TUBA4A, UBFD1, UBP1, VCAN, ZDHHC17, ZNF264, ZNF367, ZNF445, ZNF600, ZNF821, ZNF85

Column: NIHMS882515-supplement-Supp_Table_4.xlsx-GSEA_Genesets_Analyzed-Unnamed_296
Caption: to annotate differentially enriched biological pathways (Fig. 2b, c, Extended Data Fig. 4, and **Supplementary Table 4a–f**)
Genes (177): ABHD17C, ACADSB, ACOT7, ADCY7, AGFG1, AK1, ANKRD39, APOLD1, APTX, ARF1, ARG2, ASNSD1, ATG12, ATP5ME, ATP6V0C, BCL2, BROX, C1QL1, CAPN7, CBFA2T2, CCT3, CDC40, CDC42EP4, CDCA5, CDK5, CDKN2D, CEP152, CEP63, CFAP418, CRACDL, CYP51A1, CYRIB, CYTH1, DCAF1, DENND3, DGAT1, DNAL1, DYNLT3, DYRK3, EIF3B, ELOVL2, EMC2, EPM2AIP1, FARP1, FBXW7, GABARAPL1, GAL, GBP2, GDF11, GGA1, GGCX, GINS1, GINS2, GINS3, GOLGA1, GOLM1, GPX4, GSN, HACD1, HECTD3, HLTF, HPRT1, HSD17B11, HSPA5, HTRA1, IDH3B, IRF1, ISG20, ITGB6, ITPRIPL2, JADE1, JAG2, KIF11, KIF23, KLHL2, KLHL9, LAMB1, LANCL1, LCMT1, LDLR, LMAN1, LRRFIP1, MAEA, MAP1S, MAP3K5, MCM6, MCMBP, MED23, MED4, MSRB2, MYL6B, NACA, NKRF, NOTCH1, NR4A1, NUDC, NUDCD1, NUP133, NUP93, OAZ3, PAQR4, PHPT1, PITPNM2, PKP4, POLDIP3, POLM, PPARD, PPFIA1, PPP1R12A, PRDX6, PRKCZ, PROS1, PRPS1, PRXL2A, PSMB5, PSRC1, PTPN9, RAB13, RAB20, RAB3GAP2, RAD51AP1, RAD54B, RALGAPB, RANBP1, RBM14, RCC1, RCN3, RDH10, REEP1, RIN2, ROCK2, RPL18, RPL19, RPL22L1, RRP9, S100A11, SCN4B, SCO1, SDHB, SELENOI, SET, SGPL1, SH3BGRL, SH3GLB1, SHOX2, SIK1, SLC16A1, SLC25A20, SLC25A36, SMG1, SMPD2, SNPH, SNX2, SOD2, SORT1, SSRP1, STAMBP, SUCLG1, TARDBP, TERF2IP, TK2, TMEM185B, TNFSF9, TP53BP1, TPD52L1, TPP2, TRIB1, TRIM16, UPP1, USP16, WDR77, YAF2, ZHX2, ZNF219, ZNF354A, ZP3, ZW10

Column: NIHMS882515-supplement-Supp_Table_4.xlsx-GSEA_Genesets_Analyzed-Unnamed_297
Caption: to annotate differentially enriched biological pathways (Fig. 2b, c, Extended Data Fig. 4, and **Supplementary Table 4a–f**)
Genes (174): ACER3, ACTG2, ADCY3, ADRB2, ADSS1, AFF4, ALDH7A1, ANG, ANGPTL4, APEX2, ARID5B, ARSJ, ATP11C, ATP1B3, ATP5F1A, BCKDK, BEX3, BMAL1, BMPR1B, CAPRIN1, CCND1, CCNI, CDC45, CDC5L, CDC7, CDH19, CDK2, CDK9, CENPE, CEP350, CEP70, CKB, COL4A5, DEGS1, DMAC2, DMPK, DNAJC2, DZIP1, ECE2, ECM1, EIF3G, EIF4A1, ELAC2, ERCC6L, ESYT1, EXT1, FANCA, FAXDC2, FER, FGFR1, FOS, GAB1, GABPA, GABPB2, GBP1, GCLM, GDF9, GEMIN6, GINS4, GPD1, H1-0, H1-2, H3C8, H4C4, HEBP2, HERC6, HMGN1, HSPA9, IFITM3, IFNGR1, ING4, INTS3, IRX5, JUN, KIF18B, LARGE1, LRP12, LRRFIP2, LUM, MAN2A2, MAPDA, MDFI, MED17, MELK, MLLT10, MLLT6, MOB1A, MRTFA, MT3, MTUS1, MYO1E, N4BP2, NAT10, NDRG4, NF1, NFKB2, NKTR, NQO2, NUDT7, OAS1, OSMR, PACSIN2, PAK1IP1, PBX3, PCNX1, PEX19, POLR1C, PPIC, PPM1H, PRIMA1, PRKD3, PRKRIP1, PRPS2, PSMB9, PSMD6, PSMD8, PTCH1, PTPN18, PTPN3, PTPRE, PYCARD, RBBP6, RBM6, RECQL, RMI2, RNASEH2B, RNF7, RPS6KA1, SEC24B, SENP3, SKI, SLC16A10, SLC1A1, SLC25A5, SLC29A2, SLC7A8, SMAD3, SMIM20, SNX19, SNX6, SPARC, ST6GAL1, STAG1, STAT2, STAT3, STAT5B, STRN, SZRD1, TBC1D22A, TCF19, TCN2, TERF2, TIMM10, TIMP2, TLK1, TLR2, TMC6, TMED8, TMEM51, TNFRSF10B, TNFRSF25, TP53BP2, TPP2, TRAF6, TRIM13, TRIM8, TTC12, TUBA4A, UBL3, WASF3, XBP1, ZDHHC3, ZNF148, ZNF622

Column: NIHMS882515-supplement-Supp_Table_4.xlsx-GSEA_Genesets_Analyzed-Unnamed_298
Caption: to annotate differentially enriched biological pathways (Fig. 2b, c, Extended Data Fig. 4, and **Supplementary Table 4a–f**)
Genes (168): ABAT, ACADVL, ADAM23, ADORA2B, AHCY, AHCYL1, AKT3, AOPEP, ARHGEF7, ARPC5, ATP1B1, ATP6V0E1, B3GNT5, B4GALNT3, B9D2, BCL2, BLVRB, CABLES1, CAPG, CBX4, CDC42, CDC42SE2, CDC6, CDK10, CHD4, CHRDL1, CIRSR, CLTB, COL4A5, COL9A3, COQ8A, COX5A, COXFA4, CPD, CREBBP, CRIM1, CYP1B1, DAZAP1, DCTN1, DDX39A, DDX3X, DENND1A, DERL3, DHRS4, DMC1, DNAJA1, DYNLT2B, ECHDC2, EFNA1, EIF2AK3, ELL2, EPOR, ERCC3, ESRP1, ETV6, EXOSC10, FAM110C, FAM162A, FASTKD1, FBN2, FGFR4, GAREM1, GDNF, GK, H1-10, H2AC8, HAGHL, HEATR6, HECTD1, HSPA13, IGFBP4, INPP5A, ISG20L2, JMJD7, JUN, KIF13A, KIF22, KLF7, KPNA3, LAMA1, LAMA2, LGALS1, LRSAM1, MAGOH, MAL, MAP3K8, MCM4, MCM8, MED26, MED6, MLYCD, MRPS12, MYO6, NACA, NFKBIB, NFKBIZ, NOAZFP, NOD1, NONO, NR4A3, NRIP1, NT5E, NUDT11, NUDT22, ORC1, OXCT1, PGAP1, PIK3CB, PITRM1, PLIN3, PLK3, PLPP1, POLDIP3, PPIG, PRDX1, PREB, PRKDC, PSMD8, PTPN2, PVR, RBBP7, RBM4, RBPJ, RCN3, RDM1, RIPOR2, RNF149, RPA3, RPAP2, RPL22, SAC3D1, SACS, SCRN1, SEMA3B, SFRP1, SH3YL1, SIN3A, SKP2, SLC37A4, SLK, SMAD2, SNRNP70, SPRY4, ST6GAL1, STEEP1, STK17A, TCFL5, TIMM8B, TIMP3, TMEM132A, TNFRSF25, TOR1A, TPI1, TRIM14, TSC2, TSPAN7, TTF2, TUBB2A, UBC, UBL3, UCK1, UTP11, VARS1, XPO1, ZCCHC24, ZDHHC13, ZEB1, ZSWIM8

Column: NIHMS882515-supplement-Supp_Table_4.xlsx-GSEA_Genesets_Analyzed-Unnamed_299
Caption: to annotate differentially enriched biological pathways (Fig. 2b, c, Extended Data Fig. 4, and **Supplementary Table 4a–f**)
Genes (165): ACOT9, ACSF2, AGPS, ANKH, ARMCX4, ARSI, ATP1B3, ATP5F1A, ATP6V1H, BBOX1, BMP2, BRMS1, CAST, CCDC34, CCNT1, CDC20, CDC25A, CENPF, CHML, CKAP2L, CLIC1, CST3, CXADR, DAD1, DERL2, DLG4, DNAJC12, DTWD1, DYNC1LI2, EFNA3, EIF2B4, EIF3H, EIF5A, EIF5B, ELOB, ERCC2, ERCC5, EVI2A, FAM178B, FLII, FRMD6, FZD8, GINS2, GM2A, GNE, GOLGA7, GOLPH3, GPI, GRB10, GSTM3, GYG1, HBEGF, HBP1, HDAC4, HHAT, HNRNPAB, HSBP1, IGF1R, IL20RA, IVNS1ABP, JAG2, KATNB1, KIFC2, KRT18, LGR4, LIMA1, LRRFIP1, LYPD3, MAML1, MBP, MCM4, MED14, MED27, MED7, MIER1, MMACHC, MOAP1, MPZL2, MT3, MTERF2, NDEL1, NDUFA2, NDUFS1, NHP2, NOP58, NOTCH2, NRIP1, NT5M, NUBP1, NUP62, PARP9, PCCA, PCYT2, PDRG1, PEX11B, PEX16, PLEC, PLPP3, POLE2, POMGNT1, PRELID2, PRKAR1B, PSAT1, PSEN2, PTPN14, PTPRZ1, PTTG1, RAB4A, RACK1, RAD51AP1, RPA2, RPL22, RPL37, RPL37A, RSRC2, RUVBL2, S1PR2, SFRP1, SFXN1, SGK1, SH3BGRL2, SIAH1, SINHCAF, SLC25A13, SLC27A3, SLC9A6, SMIM7, SPIRE1, SPRED1, STMN1, SUZ12, SYTL2, TARBP1, TAX1BP3, TBC1D13, TIMMDC1, TM4SF1, TMED5, TNFSF12, TP53INP2, TPT1, TRAM2, TRIM47, TRRAP, TTLL1, TYW1, U2SURP, UBA1, UBA52, UBE3A, UBTF, UCK2, UFC1, USP28, UST, WDR26, WWC1, ZDHHC6, ZNF189, ZNF281, ZNF444, ZNF493, ZNF583, ZNF593, ZNF841

Column: NIHMS882515-supplement-Supp_Table_4.xlsx-GSEA_Genesets_Analyzed-Unnamed_300
Caption: to annotate differentially enriched biological pathways (Fig. 2b, c, Extended Data Fig. 4, and **Supplementary Table 4a–f**)
Genes (167): AAMDC, AASDHPPT, ACADVL, ADCY7, ANKRD28, APP, ARCN1, ARL13B, ASCC3, ATMIN, ATP5ME, ATP5MJ, ATP6AP1, AURKB, BCKDHA, BCL7A, BMAL1, CAMKK2, CARD6, CD59, CDC20, CDC25A, CDC27, CDK9, CDT1, CEP57, CHMP1A, CLCN5, CLDND1, CLK1, COA5, CRABP2, CREBBP, CRELD2, CSNK1A1, CTDSPL, CTNNAL1, CYP26B1, DAG1, DCLRE1B, DIAPH2, DIPK1A, DIS3L2, DLG1, DSG2, DZIP1, ECI2, EIF3E, ERAP1, ERCC5, ETS1, EXOSC7, FAM32A, FBXO9, FLRT1, FLRT3, FOXC1, FOXO1, GADD45G, GCDH, GJA1, GPR37, GPX4, GRK5, GTF2H1, HCFC1, HPS1, HUWE1, IFTAP, ILF2, KHDRBS1, KLF9, KLHL25, LDLR, LGALS3BP, LIN7C, MAD1L1, MAL, MAP3K3, MAP4K2, MAPRE2, MARVELD1, MAZ, MED7, MELK, MLH1, MOAP1, MPC2, MRPL36, MSH2, MTCH2, MTX2, NCOA1, NDUFA8, NDUFV2, NIBAN1, OLA1, OR1E2, ORAI2, PDAP1, PDCD5, PEBP1, PEG10, PEX14, PIGZ, PIK3R2, PLD2, PM20D2, PMEPA1, PPP2R5C, PPP4R3B, PRRC2A, PRUNE1, PSAT1, PTPN13, PTPN4, PTTG1IP, PURB, PXMP2, RAB31, RAD51, RAD51B, REEP4, RNF7, RPAIN, RTP4, RUVBL1, SAT1, SEC62, SEC63, SKA1, SLC12A4, SLC16A1, SMC1A, SNTA1, SPAG4, SPTLC1, STK39, STRN3, TACC1, TADA3, TAF10, TAP1, TBC1D8, TBCB, TNFRSF25, TNS1, TRAP1, TRAPPC10, TRIM22, TRMT2A, TSPAN9, TUBA1C, TXNRD1, UBA1, UBE4B, UBLCP1, UBP1, UPP1, USP7, VARS1, VBP1, WDR17, WDR45, ZNF207, ZNF462, ZNF695

Column: NIHMS882515-supplement-Supp_Table_4.xlsx-GSEA_Genesets_Analyzed-Unnamed_301
Caption: to annotate differentially enriched biological pathways (Fig. 2b, c, Extended Data Fig. 4, and **Supplementary Table 4a–f**)
Genes (165): ABCD3, ACER3, ACOT13, ACYP1, ADAM22, ADCY3, AIP, ANKRD27, APEX1, AQP6, ARIH1, ATP1B3, ATP2A2, BBC3, BRCA1, C2CD2, CASP7, CCDC88A, CCNA2, CCND1, CCNQ, CDC25A, CDC25B, CDC37, CDKN1A, CENPE, CENPF, CHEK1, CHST15, CILK1, CIPC, CLNS1A, COCH, COQ9, CTSD, CUL4A, CWC27, DEPTOR, DGAT1, DHRS7, DNAJB1, DPY19L1, DUSP5, DUSP6, EEF1B2, EID1, EIF3F, ELK3, ELL3, EXT2, FAM171B, FAM3C, FARSA, FBXO6, FIBP, FNTA, FOXO1, FSTL3, FTO, FXYD5, G3BP1, GALNT11, GALNT18, GLS, GNA12, GRAMD4, GRB10, GRPEL1, GTF2F2, H2AZ1, HCFC2, HNRNPA3, HSP90B1, HUWE1, KLF7, MAML2, MAP3K10, MAP3K2, MAP4K1, MED20, MED4, MIA2, MRE11, MYO1D, NFATC3, NFKB1, NFKB2, NOP53, NOSIP, NOTCH4, NPM1, NSD3, NUP62, NUSAP1, NVL, OXSR1, PABIR1, PAM, PCBP4, PDCD6, PDF, PHF21A, PHGDH, PHLDA2, PHTF2, PIGO, PMAIP1, PPIL2, PPP1R10, PPP1R2, PRNP, PSMD11, RAB31, RABL3, RARG, RGS16, RGS17, RIPOR1, RPS6KC1, SEH1L, SEMA3C, SERP1, SERPINA5, SESN1, SH3GLB1, SHCBP1, SHFL, SIRT1, SLC25A1, SLC29A1, SLC7A6, SLU7, SMG1, SMURF1, SNRNP48, SNW1, SSBP2, STK25, SUB1, SUSD6, TADA2B, TAX1BP1, TFE3, TLE4, TMEM41A, TOR1AIP1, TSC22D1, TUBG1, UACA, UBA7, UGCG, UTP11, VCPKMT, VDAC1, VDR, VPS13C, WDR75, WRAP73, XPO5, YES1, ZBTB38, ZC3H12C, ZFP36, ZNF32, ZXDC

Column: NIHMS882515-supplement-Supp_Table_4.xlsx-GSEA_Genesets_Analyzed-Unnamed_302
Caption: to annotate differentially enriched biological pathways (Fig. 2b, c, Extended Data Fig. 4, and **Supplementary Table 4a–f**)
Genes (164): ACD, ADAM12, AEBP2, AHR, AKTIP, AP3M1, AP5Z1, APH1A, APIP, APOC1, ARAP2, ARCN1, ASF1B, ASPA, ASPRV1, ATRIP, BARD1, BCL2L12, BIRC5, BLTP3A, BLZF1, CACNB3, CARD10, CBLB, CCDC137, CD200, CD59, CDC25C, CDCA2, CDH3, CDS2, CENPH, CEP43, CEPT1, CHRNB1, COPZ2, COX8A, CRYZ, CYP20A1, DDX17, DGKB, DHRS1, DMAC2L, DNAJB9, DUT, DZANK1, E2F5, EFNA1, EIF3I, EIF4H, EMP2, ESPN, ETNK1, ETS1, FAIM2, FBXO25, FIBIN, FOXO3, FZD7, GAS7, GOLGA4, GRK2, GTF3C1, H1-2, HLA-DMA, HRAS, IGFBP2, IL12A, INHA, JARID2, JAZF1, KIF18A, KLK6, KPNA4, KPNB1, LAMB2, LAMP1, LONRF1, LPGAT1, LYSMD2, MAML1, MBIP, MED8, MED9, MIA2, MIB1, MLH3, MON2, MR1, MT1G, NCK1, NDFIP1, NDRG1, NDUFA9, NDUFS2, NOTCH2, NPTN, NRBF2, OPN3, ORAI2, OS9, P4HA1, PARP11, PBX1, PCDH17, PDLIM3, PEX13, PICK1, PIK3R3, PITPNA, PLSCR1, PPP2R5E, PRKAR1A, PRPF4, PSMF1, PTPN11, PTPN12, PYCARD, RAB18, RAD23B, RALGPS1, RFNG, RMDN3, RMI2, RNF11, RPL13A, RPL27A, RPL5, SAP30BP, SDC2, SH2D5, SH3GLB1, SIAH2, SKP2, SLC12A6, SLC67A1, SMC3, SNU13, SPC25, SPINT1, SS18, SSB, STAT6, SUCO, SUPT6H, TEAD4, TM9SF1, TMEM229B, TMEM33, TMOD2, TRRAP, UBE2A, UHRF1, UQCRB, VCL, WDR12, WDR6, YDJC, YIPF5, ZBTB38, ZKSCAN1, ZNF254, ZNF600, ZNF611

Column: NIHMS882515-supplement-Supp_Table_4.xlsx-GSEA_Genesets_Analyzed-Unnamed_303
Caption: to annotate differentially enriched biological pathways (Fig. 2b, c, Extended Data Fig. 4, and **Supplementary Table 4a–f**)
Genes (163): ACTL6A, ACTN4, ADPRH, ANKFY1, ARGLU1, ARL6IP6, ARVCF, ATP1A1, ATXN1, BACH1, BDH2, BET1, BHLHE40, BICD2, BMP6, BOLA1, BTG1, CALR, CCL18, CDC27, CDKN3, CDS1, CHRDL1, CIRBP, CREBBP, CREBRF, CREM, CRTC3, CTSF, CX3CL1, DCAF10, E2F7, E2F8, EBNA1BP2, EFNA3, EIF3J, EIF5, ELL2, ELP5, EMD, ENOSF1, ERCC3, F12, FAAP20, FADD, FAM162A, FASTKD2, FBXW11, FNIP1, FOXO4, FRAT2, FUBP1, GADD45B, GDNF, GLI3, GRK6, GRN, GSTM3, H2AC11, HDGFL3, HIRIP3, HMGB3, HNRNPDL, HSD17B11, HYLS1, ICA1L, IL16, ITGA7, ITM2C, KIF14, KIRREL1, KLF7, KLK6, LAYN, LBR, LDLR, LMTK2, LRRC41, MAGOHB, MAT2A, MCM3, MDFI, MED13L, MERTK, METAP1D, MLEC, MLLT11, MLYCD, MOGS, MORN2, MTBP, MTMR1, NCOR1, NHP2, NOP2, NOTCH1, NOTCH4, NPEPL1, NR2F2, NRG2, NRP1, NUDT3, OSBPL10, P3H3, PAM, PARP4, PBX3, PCCA, PIK3R3, PLOD3, PPFIBP2, PPHLN1, PPID, PPP5C, PRDX1, PRPF18, PRSS23, PTMS, PYCARD, RAB31, RANBP3, RASSF2, RBM39, RPL3, SDHC, SEMA3B, SFRP2, SIRT2, SLAIN2, SLC12A7, SLC16A6, SLC25A10, SLC2A8, SLPI, SMAD3, SMC1A, SMC2, SNTB1, SNX8, SOAT1, SOX13, SREBF1, SRF, SRSF12, STAT3, STK3, SYDE2, TCEA1, TCIRG1, TERF2IP, TMEM14B, TRIM39, TRPM3, UBE2B, UBE2H, ULK1, UPP1, VKORC1, WARS2, WBP1L, YAF2, ZNF117, ZNF721

Column: NIHMS882515-supplement-Supp_Table_4.xlsx-GSEA_Genesets_Analyzed-Unnamed_304
Caption: to annotate differentially enriched biological pathways (Fig. 2b, c, Extended Data Fig. 4, and **Supplementary Table 4a–f**)
Genes (164): ACO1, ACVR1B, ADRM1, ALG12, AMD1, ANKRD23, ANXA7, ARG2, ARHGAP23, ARL4A, ARNT, ASCC2, ATM, ATP11B, ATP1B3, ATP5F1E, ATP5MG, ATP6V0C, ATP7A, AURKB, BANF1, BUB1B, CASP10, CCAR2, CCDC148, CDC14A, CDC42, CDC50A, CDK8, CDKN1A, CENPA, CHAC1, CHAC2, CHML, CHURC1, CNN2, CNN3, COL25A1, CRIM1, CRLF3, CYP27B1, DAB2, DCTN4, DNAL1, DSE, E2F8, EFHD1, EFNB3, EGR1, EIF3E, ERCC3, FARSA, FCHSD2, FZD1, FZD2, GAL3ST1, GNE, H2AZ1, H4C9, HOXD4, HSPA1A, ID1, IFRD1, IKBIP, IL17D, ILK, INPP5F, KAT7, KIAA1217, LAMB1, LARS2, LCP1, LYRM9, MAML2, MAP2K3, MAP3K13, MFN2, MRPS30, MTUS1, MYLK, N4BP2L1, NASP, NCAPG, NCOA5, NCOR2, NDC1, NDFIP2, NDUFA6, NDUFS1, NFIA, NFKB2, NOP10, NOP14, OR1E2, PDLIM7, PEX11A, PEX12, PEX14, PIK3R2, PIM1, PKNOX1, PLAT, PLXNB2, POLR2C, PPIB, PRKCI, PRPF19, R3HDM2, RAB22A, RAI14, RASA3, RBM14, RDH10, RETREG1, REXO4, RNF7, RPAP1, RPL18A, RRM2, RRP1B, RTN4, RYBP, SEC23B, SESN2, SGCD, SIAH2, SIL1, SLC22A23, SLC25A24, SLC27A2, SSBP1, STC2, STIL, STK35, STK38L, STX18, STXBP6, TAF1A, TAOK1, TET2, TIMM13, TMEM158, TMLHE, TP53I11, TPCN2, TPST1, TPST2, TRAM1, TRIB3, TUBA1A, TXNDC12, UBA6, UBE2D1, UCP2, UTP20, VPS25, VWCE, WDR6, WWOX, ZGRF1, ZMAT5, ZNF354A, ZNF43, ZNF695
